Source: Rummagene, which extracts columns of genes from supplementary tables. Genes are given as human symbols even where the study used another organism, and not in the table's order.

Genes (1798): AARD, ABAT, ABCA1, ABCA10, ABCA13, ABCA8, ABCB4, ABI3, ACE, ACHE, ACP5, ACP7, ACSBG1, ACSL5, ACSM4, ACSM5, ACTC1, ACTG2, ACTN2, ACTN3, ACVR1C, ACVRL1, ADA2, ADAD2, ADAM28, ADAM33, ADAMTS14, ADAMTS17, ADAMTS2, ADAMTS3, ADAMTS4, ADAMTSL2, ADAMTSL4, ADCY4, ADCYAP1R1, ADGRD1, ADGRF5, ADGRG3, AEBP1, AFF2, AFF3, AGAP2, AHRR, AIRE, AJAP1, ALDH3B2, ALDH8A1, ALOX15, ALOX15B, ALOX5, ALPG, ALPI, ALPK3, ALPL, ALPP, AMPH, AMZ1, ANGPT1, ANGPT2, ANGPTL2, ANKFN1, ANKLE1, ANKRD33, ANKRD35, ANKRD45, ANKRD65, ANO1, ANO2, ANO3, ANO4, ANO9, ANPEP, APBB1IP, APCDD1L, APOBEC3G, APOL1, APOL3, AQP1, AQP12A, AQP3, ARC, ARHGAP20, ARHGAP28, ARHGAP4, ARHGAP40, ARHGAP9, ARHGEF15, ARHGEF35, ARHGEF4, ARL10, ARL11, ARL14, ARL9, ARMCX1, ARMCX2, ARMH4, ART3, ART4, ASB12, ASB5, ASCL1, ASPG, ASS1, ASTN1, ATCAY, ATG9B, ATP1A4, ATP1B2, ATP2B2, ATP2B3, ATP6V0A4, AVPR1A, AVPR2, B3GALNT1, B3GALT1, B3GNT8, B4GALNT2, BATF, BATF2, BCL2L10, BCL6B, BECN2, BEND2, BEND4, BEST1, BEST4, BEX1, BEX5, BGN, BHLHA9, BHLHE41, BHMT2, BIK, BIRC7, BLK, BLNK, BMP2, BMPER, BNC1, BOLL, BRDT, BST2, BTBD17, BTNL8, C11orf21, C11orf86, C11orf91, C11orf96, C12orf56, C16orf54, C16orf86, C19orf67, C19orf84, C1QTNF1, C1QTNF9B, C2, C2CD4A, C2CD4B, C2CD4D, C2orf78, C3, C3orf70, C4orf54, C5AR1, C5AR2, C5orf58, C7orf33, C8G, C9orf50, CA4, CA5A, CABP4, CACNA1A, CACNA1B, CACNA1E, CACNA1F, CACNA2D4, CADPS2, CALCB, CALHM1, CALHM2, CALHM3, CALHM5, CALML5, CALN1, CAMK1G, CAMK2B, CAMK4, CAMP, CAND2, CAPN11, CARD14, CARD16, CARNS1, CASP1, CATIP, CATSPERT, CBLC, CCDC116, CCDC152, CCDC169, CCDC187, CCDC42, CCDC73, CCDC8, CCDC89, CCDC92B, CCL17, CCL20, CCL22, CCL24, CCL26, CCL5, CCN4, CCN5, CCNA1, CCNB3, CCNP, CCR1, CCR4, CCRL2, CD163L1, CD19, CD244, CD248, CD300C, CD4, CD5, CD7, CD72, CD74, CD79B, CD82, CD93, CD96, CDC42EP5, CDCP1, CDH11, CDH13, CDH15, CDH19, CDH22, CDH3, CDHR2, CDHR5, CDK14, CDKL4, CDO1, CDRT4, CDYL2, CEACAM20, CEACAM5, CELF2, CEMIP, CEP295NL, CES1, CETP, CFAP251, CFAP74, CFAP91, CFAP92, CFB, CGB1, CGB2, CGB3, CGB5, CGB7, CGB8, CHL1, CHP2, CHRD, CHRM3, CHRM4, CHRM5, CHRNA9, CHST1, CHST2, CHST6, CHST8, CHSY3, CIITA, CILP, CILP2, CIMAP1D, CKLF, CKM, CLCNKA, CLDN10, CLDN14, CLDN16, CLDN18, CLDN4, CLDN6, CLDN7, CLEC10A, CLEC12A, CLEC18A, CLEC18B, CLEC18C, CLEC2L, CLEC4E, CLIC2, CLIC3, CLIC6, CLIP3, CMKLR2, CMPK2, CMYA5, CNGB1, CNGB3, CNKSR1, CNTFR, CNTN5, COL14A1, COL15A1, COL17A1, COL1A1, COL1A2, COL23A1, COL26A1, COL3A1, COL4A1, COL4A2, COL5A3, COL6A1, COL6A2, COL6A3, COL8A1, COL8A2, COL9A2, COL9A3, COLEC11, COLQ, COMP, COX6B2, COX7B2, COX8C, COXFA4L3, CPA2, CPA4, CPAMD8, CPN2, CPNE5, CPSF4L, CPXM1, CPXM2, CRABP2, CRB2, CRCT1, CREB3L1, CREB3L3, CREB5, CRHBP, CRHR2, CRISPLD2, CRLF1, CROCC2, CRTAC1, CRYAA, CRYBA2, CRYBB3, CRYBG1, CRYBG2, CRYGN, CSAG1, CSAG2, CSAG3, CSDC2, CSF1R, CSF2, CSF3, CSMD1, CSMD2, CSPG4, CSRNP3, CST1, CST2, CST4, CSTA, CT45A1, CT45A10, CT45A2, CT45A3, CT45A5, CT45A6, CT45A7, CT45A8, CT45A9, CT47A1, CT47A10, CT47A11, CT47A2, CT47A3, CT47A4, CT47A6, CT47A7, CT47A8, CT47B1, CT55, CT83, CTAG1A, CTAG1B, CTAG2, CTAGE15, CTAGE6, CTAGE9, CTCFL, CTF1, CTHRC1, CTSE, CUBN, CUX2, CX3CL1, CXCL1, CXCL11, CXCL6, CXCL8, CXorf49, CXorf49B, CYBB, CYGB, CYP11A1, CYP1A1, CYP26C1, CYP27A1, CYP2A6, CYP2B6, CYP2E1, CYP2F1, CYP2J2, CYRIA, CYTL1, DAAM2, DACT1, DAZL, DBX1, DCAF12L2, DCAF4L1, DCAF4L2, DCAF8L1, DCAF8L2, DCHS2, DCLK1, DCT, DDO, DDR2, DDX4, DDX43, DDX53, DEF6, DENND2A, DENND2C, DENND2D, DES, DGKI, DHRS2, DHRS7C, DHRS9, DHX58, DIRAS3, DLGAP1, DLGAP2, DLGAP3, DLX3, DMBT1, DMD, DMRTA2, DMRTB1, DMRTC2, DNAAF11, DNAH12, DNAH17, DNAH2, DNAH3, DNAH6, DNAH8, DNAI1, DNAJA4, DNAJC15, DNALI1, DNASE1L3, DNER, DOK2, DPEP2, DPEP3, DPP6, DPPA2, DPPA4, DPT, DQX1, DSG1, DSG3, DTNA, DTX1, DUOX1, DUOX2, DUOXA1, DUOXA2, DUSP2, DYDC2, DYNC1I1, DYSF, EBF3, EBLN1, ECEL1, EFCAB8, EFEMP2, EFHD1, EFNA1, EFS, EGFLAM, EIF2S3B, ELAPOR2, ELAVL2, ELF5, ELFN1, ELOVL3, ENG, ENPP7, EPB41L3, EPHA8, EPPK1, EPSTI1, ERBB3, ERC2, ERN2, ERVFRD-1, ERVH48-1, ERVW-1, ESPN, ESPNL, ESR1, ESRP2, ESRRB, ETV7, EZHIP, F10, F2RL3, F5, FABP6, FADS6, FAM110B, FAM124B, FAM133A, FAM151A, FAM153A, FAM178B, FAM184A, FAM25C, FAM25G, FAM3B, FAM90A1, FAM90A11, FAM90A12, FAM90A24, FAM9A, FAM9B, FAM9C, FAT2, FBLN1, FBLN2, FBN1, FBN3, FBP1, FBP2, FBXO2, FBXO32, FERMT3, FEZ1, FFAR1, FGD2, FGD5, FGF13, FGF14, FGF21, FGFBP2, FGR, FHAD1, FHDC1, FHL1, FILIP1, FILIP1L, FLG, FLNC, FMR1NB, FNDC1, FOLR1, FOXI1, FOXJ1, FOXN1, FOXR2, FOXS1, FRMD1, FRMPD1, FRMPD2, FRMPD3, FRRS1L, FRZB, FSTL5, FTCD, FTHL17, FUT1, FXYD3, FXYD7, G0S2, GABARAPL1, GABRA3, GABRG3, GABRP, GABRQ, GABRR1, GAGE1, GAGE10, GAGE12C, GAGE12D, GAGE12E, GAGE12F, GAGE12G, GAGE12H, GAGE12J, GAGE13, GAGE2A, GAGE2E, GAL3ST4, GALNT15, GALNT3, GALNT8, GAP43, GARIN5B, GAS1, GASK1A, GBA3, GBP1, GBP2, GBP4, GBP5, GCGR, GCK, GCNA, GDA, GDF7, GDNF, GDPD4, GFI1, GFRA3, GGN, GGT5, GIMAP2, GIPC2, GIPC3, GIPR, GJB2, GJB3, GJB5, GJB7, GLB1L3, GLDN, GLI3, GLT8D2, GMFG, GNA15, GNAO1, GNG7, GNGT1, GNGT2, GNLY, GOLGA6A, GOLGA6C, GOLGA6D, GOLGA6L7, GPAT2, GPC4, GPNMB, GPR132, GPR156, GPR158, GPR17, GPR173, GPR179, GPR35, GPR4, GPR78, GPR87, GPX7, GRAP, GRAPL, GREB1L, GRIK4, GRIN1, GRIN2A, GRK5, GSG1L2, GSTM5, GSTO2, GSTT2, GSTT2B, GTSF1, GUCA1A, GUCA2B, GUCY1B1, GUCY2D, GYPC, H1-2, H2AB1, H2AB2, H2AB3, H2AC11, H2AC8, H2BC11, H2BC18, H2BC21, H2BC4, H2BC8, H2BW1, H3Y1, H3Y2, H4C8, HAAO, HAPSTR2, HBE1, HBEGF, HCAR1, HCAR3, HCK, HDGFL1, HES2, HHIPL1, HHLA2, HIF3A, HLA-B, HLA-DPA1, HLA-DRA, HLA-F, HMCN1, HMCN2, HMX2, HOXC12, HOXD10, HOXD11, HOXD9, HPCAL4, HPD, HPN, HRC, HRK, HS6ST2, HSD11B1, HSD17B6, HSH2D, HSPB3, HSPB7, HTR2B, HTR2C, HTR6, HTR7, HTRA3, HTRA4, HYAL1, ICAM1, ICAM2, ICAM5, ID4, IDO1, IFFO1, IFI27, IFI30, IFI44, IFI44L, IFI6, IFIH1, IFITM1, IFNL1, IFNL4, IGBP1C, IGDCC4, IGFL1, IGFL2, IGFL3, IGFL4, IGFN1, IGSF22, IGSF9, IHO1, IL12RB1, IL13RA2, IL16, IL17REL, IL1A, IL1B, IL20RB, IL23A, IL23R, IL24, IL2RB, IL2RG, IL32, IL33, IL34, IL36RN, IL40, IL6, IL7, ILDR2, IMPG2, INHBA, INPP5D, INSL6, INSYN2A, INTS6L, IP6K3, IQSEC3, IRAG1, IRAK2, IRAK3, IRX4, ISG15, ITGA9, ITGB2, ITGB3, ITGB7, ITGBL1, ITIH5, ITPRIPL1, IZUMO2, JAKMIP1, JAM3, JPH1, JPH4, JSRP1, KANK4, KASH5, KBTBD13, KCNA7, KCNC3, KCNE3, KCNH5, KCNJ10, KCNJ15, KCNJ4, KCNK13, KCNK9, KCNQ4, KCNT1, KCP, KCTD4, KDF1, KHDC3L, KIAA0040, KIAA1755, KIF19, KIF1A, KIF26B, KIF5A, KLF14, KLF8, KLHDC7B, KLHDC8A, KLHL13, KLHL30, KLHL38, KLHL6, KLK1, KLK10, KLK11, KLK13, KLK15, KLK2, KLRC2, KLRG2, KRT14, KRT16, KRT17, KRT20, KRT5, KRT6A, KRT6B, KRT75, L1CAM, L1TD1, L3MBTL4, LAMA1, LAMA4, LAMB3, LAMP3, LAMP5, LAPTM5, LAT, LAYN, LCE3D, LCK, LCN2, LCNL1, LDHAL6A, LDHAL6B, LDHC, LDLRAD1, LEFTY1, LEFTY2, LGALS12, LGALS2, LGALS7, LGALS7B, LGALS9, LHFPL3, LHFPL4, LHX5, LILRB4, LIMA1, LOC102724652, LOC400499, LOXL1, LPAR5, LPL, LRAT, LRATD1, LRCH2, LRP1, LRRC15, LRRC25, LRRC32, LRRC43, LRRC55, LRRC61, LRRC66, LRRC74B, LRRN3, LRRN4, LSP1, LTB, LTK, LUM, LUZP4, LVRN, LY6D, LY75, LY96, LYPD3, LYPD5, LYPD6, LYPD8, M1AP, MAB21L4, MAEL, MAFB, MAG, MAGEA1, MAGEA10, MAGEA11, MAGEA12, MAGEA2, MAGEA2B, MAGEA3, MAGEA4, MAGEA6, MAGEA8, MAGEA9, MAGEA9B, MAGEB1, MAGEB10, MAGEB17, MAGEB18, MAGEB2, MAGEB3, MAGEB6, MAGEB6B, MAGEC1, MAGEC2, MAL2, MAMSTR, MAN1A1, MAOB, MAPK13, MAPK15, MAPK4, MARK1, MATK, MBD3L2, MBD3L2B, MBD3L3, MBNL3, MCAM, MCC, MCHR2, MCTS2, MDK, MEFV, MEI1, MEOX1, MFAP2, MFAP5, MGAT4C, MIOX, MIXL1, MLC1, MLXIPL, MMEL1, MMP1, MMP11, MMP13, MMP14, MMP16, MMP19, MMP2, MMP21, MMP9, MMRN2, MOGAT2, MORC1, MPP7, MRC1, MRGPRF, MRGPRX2, MRGPRX3, MROH2A, MS4A13, MS4A15, MSLN, MSR1, MT1E, MUC13, MUC15, MUC16, MUC2, MUC4, MUC6, MUSK, MX1, MX2, MYBPC2, MYH1, MYH13, MYH2, MYH4, MYH8, MYL9, MYLK3, MYO18B, MYO1G, MYO7B, MYOZ3, MYRFL, MYT1L, NAA11, NAALADL1, NACAD, NAT16, NCCRP1, NCF1, NDN, NECTIN4, NEFH, NEK10, NELL2, NEURL1, NFASC, NFATC4, NGFR, NHLRC4, NHSL2, NID2, NKAIN2, NKAPL, NKD1, NKX2-4, NKX2-6, NLGN1, NLGN4X, NLRP1, NLRP11, NLRP12, NLRP14, NLRP4, NLRP5, NOD2, NOS1, NOS3, NOTUM, NOX5, NPC1L1, NPFFR2, NPHS1, NPM2, NPNT, NPTX1, NPTX2, NPW, NR1I2, NR3C2, NR5A1, NRXN1, NRXN2, NSG1, NTN1, NTRK2, NUDT10, NXF2, NXF2B, NXPH3, NYAP1, NYAP2, OAS2, OASL, ODAD1, ODAPH, OGDHL, OLAH, OLFML1, OLR1, OPN4, OR2I1, OR3A2, OR51B4, OR51B5, OR8G5, ORM1, ORM2, OSM, OTOA, OTOF, OTOP2, OTUD6A, OVOL2, OXER1, OXT, P2RX1, P2RX3, P2RX7, PADI3, PAG1, PAGE1, PAGE2, PAGE2B, PAGE3, PAGE4, PAGE5, PAH, PAK3, PARP10, PARP8, PARVG, PASD1, PAX5, PCBP3, PCDH7, PCDHB7, PCDHGA11, PCDHGA12, PCDHGA3, PCDHGB2, PCOLCE, PCP4L1, PCSK1, PCSK2, PCSK5, PCYT1B, PDCL2, PDE2A, PDE4C, PDE6A, PDGFRB, PDIA2, PDLIM4, PDZD2, PDZD7, PEAK3, PECAM1, PGBD5, PGF, PGLYRP2, PGPEP1L, PHF24, PHOSPHO1, PHYHD1, PHYHIP, PI15, PI3, PID1, PIEZO2, PIGR, PIK3CG, PIK3R5, PITPNC1, PIWIL2, PKD2L1, PKHD1, PKIA, PKIB, PKLR, PKNOX2, PKP1, PLA2G2D, PLA2G4C, PLAC1, PLAC8, PLAG1, PLAT, PLCB1, PLEKHA2, PLEKHA4, PLEKHG1, PLIN4, PLPP7, PLTP, PLVAP, PNCK, PNLDC1, PNMA5, PNMA6E, PNMA6F, PNMA8B, PNPLA1, POMC, POTEE, POTEF, POTEG, POTEH, POTEI, POTEJ, POTEM, POU2AF2, POU2F2, POU6F2, PPP1R14D, PPP1R1B, PPP1R1C, PPP1R2C, PPP4R3C, PPP4R4, PRAC1, PRAC2, PRAMEF12, PRAMEF2, PRAMEF20, PRAP1, PRCD, PRDM8, PRDX2, PRG4, PRKCB, PRKN, PRLR, PRMT6, PROM2, PRPH2, PRR20A, PRR20B, PRR20D, PRR20E, PRR20G, PRR23C, PRR29, PRRG3, PRSS12, PRSS21, PRSS38, PRSS41, PRSS56, PRSS8, PRUNE2, PSD, PSORS1C2, PSTPIP1, PSTPIP2, PTCHD4, PTGDS, PTGER1, PTGIR, PTGIS, PTGS1, PTH2R, PTK7, PTN, PTPN5, PTPN7, PTPRC, PTPRE, PTPRN, PTPRN2, PTPRO, PTX3, PYY, QPRT, R3HDML, RAB17, RAB20, RAB3C, RAB42, RAB7B, RAB9B, RAC2, RAET1E, RAET1G, RAG1, RAMP1, RARRES2, RASAL1, RASAL3, RASGEF1C, RASGRP4, RASIP1, RASL10A, RASL10B, RASL11B, RASL12, RBM46, RBMXL2, RBMXL3, RBP1, RCN3, RCOR2, RCSD1, RCVRN, RDH16, REDIC1, REM1, RENBP, RFPL3, RFPL4A, RFPL4B, RGMA, RGN, RGS7, RGSL1, RHBDL2, RHEX, RHO, RHOV, RHOXF1, RHOXF2, RHOXF2B, RIC3, RIPK3, RIPOR3, RNASE10, RND2, RNF112, RNF113B, RNF152, RNF17, RNF180, RNF212, ROBO4, RORC, ROS1, RP1L1, RPA4, RPE65, RPL10L, RRAD, RSAD2, RSPO4, RTBDN, RTL1, RTP4, RUNX3, RXFP4, RYR2, S100A9, S100P, S100Z, S1PR1, SAA1, SAA2, SACK1A, SACK1F, SAG, SAGE1, SALL1, SAMD14, SARDH, SATB1, SBSN, SBSPON, SCARA5, SCARF1, SCGB3A1, SCIN, SCN2A, SCN5A, SCTR, SCUBE1, SCUBE2, SDC2, SDS, SEC14L6, SECTM1, SELE, SELPLG, SEMA3D, SEMA4A, SEMA6A, SEMA7A, SERPINA1, SERPINA5, SERPINB5, SERPIND1, SERPING1, SH2D1B, SH2D3C, SH2D4B, SH3BP5, SH3GL2, SH3GL3, SHANK1, SHISA7, SHISA9, SHOC1, SHROOM4, SIGLEC1, SIGLEC14, SIGLECL1, SIT1, SLA, SLC12A3, SLC13A2, SLC13A3, SLC13A5, SLC15A1, SLC15A2, SLC15A3, SLC16A6, SLC17A7, SLC17A9, SLC1A2, SLC1A7, SLC22A1, SLC22A11, SLC22A2, SLC24A3, SLC24A4, SLC26A5, SLC26A7, SLC27A6, SLC2A10, SLC2A5, SLC2A9, SLC30A8, SLC34A2, SLC35D3, SLC37A2, SLC38A3, SLC38A5, SLC43A2, SLC43A3, SLC44A4, SLC47A2, SLC51B, SLC5A10, SLC5A12, SLC5A4, SLC5A5, SLC6A1, SLC6A12, SLC6A13, SLC6A15, SLC6A19, SLC6A3, SLC6A8, SLC7A10, SLC7A4, SLC7A8, SLC7A9, SLC8A2, SLC9A9, SLCO1A2, SLFN12, SLITRK1, SMIM10, SMIM22, SMIM24, SMOC2, SMPD3, SMPX, SMTNL1, SNCA, SNCAIP, SNX20, SOCS1, SOCS3, SOD3, SOHLH1, SOHLH2, SORBS1, SORBS2, SORCS2, SOSTDC1, SOWAHB, SP140, SP140L, SPANXA1, SPANXA2, SPANXB1, SPARC, SPATA21, SPATA22, SPATA31A1, SPATA31A3, SPATA31A6, SPATA31C1, SPATA31C2, SPATA31D1, SPATA31E1, SPATA31G1, SPATC1L, SPDYC, SPDYE21, SPESP1, SPHK1, SPINK1, SPINK4, SPINK5, SPINT1, SPMAP2, SPMAP2L, SPMIP3, SPMIP6, SPMIP8, SPMIP9, SPN, SPNS3, SPOCK2, SPON1, SPON2, SPTBN5, SRARP, SRD5A2, SRL, SRMS, SSC5D, SSX1, SSX2, SSX2B, SSX3, SSX4, SSX4B, SSX5, ST14, ST6GALNAC1, ST6GALNAC3, ST6GALNAC5, ST8SIA1, STAC2, STAP2, STAR, STARD6, STEAP1B, STING1, STPG4, STRA8, STXBP6, SUGCT, SULT2B1, SULT4A1, SUN3, SUPT20HL1, SUSD2, SV2A, SV2B, SVOP, SVOPL, SYN1, SYN3, SYNGR4, SYT11, SYT5, SYT8, TACR2, TAF1L, TAF7L, TAMALIN, TBPL2, TBX10, TBX4, TBXA2R, TCEA3, TCEAL7, TCERG1L, TCF15, TCHH, TCL1A, TCP11X1, TDRD1, TDRD12, TDRD15, TDRD6, TDRD9, TEK, TENM1, TENM3, TEX101, TEX11, TEX13A, TEX13B, TEX15, TFDP3, TFEC, TFF2, TFF3, TG, TGIF2LX, TGM3, TH, THEM5, THEMIS2, THNSL2, THPO, TIMP3, TINAGL1, TJP2, TKTL1, TKTL2, TLDC2, TLL1, TMC1, TMC3, TMC8, TMEM119, TMEM125, TMEM132B, TMEM132E, TMEM139, TMEM150B, TMEM151B, TMEM178B, TMEM200B, TMEM213, TMEM232, TMEM236, TMEM25, TMEM255A, TMEM26, TMEM278, TMEM35A, TMEM45A, TMEM52B, TMEM82, TMEM88, TMIGD2, TMPRSS2, TMPRSS3, TMT1A, TNF, TNFAIP3, TNFAIP6, TNFRSF14, TNFRSF18, TNFRSF1B, TNFRSF8, TNFRSF9, TNFSF14, TNN, TNNC1, TNNI1, TNNI2, TNNT2, TNNT3, TNS1, TOGARAM2, TPBGL, TPO, TPRX1, TRABD2B, TRANK1, TRARG1, TRDN, TRIB2, TRIM15, TRIM2, TRIM29, TRIM31, TRIM36, TRIM43, TRIM43B, TRIM49, TRIM49C, TRIM49D1, TRIM49D2, TRIM50, TRIM54, TRIM72, TRIML1, TRO, TRPV2, TRPV4, TSHZ2, TSKS, TSPAN11, TSPOAP1, TSPYL6, TSTD1, TTC22, TTLL9, TUBA3C, TUBA3E, TUBAL3, TULP2, TVP23A, TXLNB, TXNDC2, TYMP, TYROBP, UBA7, UBASH3A, UBE2QL1, UBXN10, UGT1A1, UGT1A10, UGT1A8, UGT2B11, UGT3A2, UGT8, UNC13D, UNC5B, UPK1B, UPK3A, UPK3B, UROC1, USH1G, USP26, UTS2B, UTS2R, VAMP5, VCAM1, VCX, VCX2, VCX3A, VCX3B, VEPH1, VGF, VIL1, VILL, VN1R5, VNN1, VNN2, VSTM1, VSTM4, VWA5B1, VWF, VXN, WASF3, WDFY4, WFDC2, WNK3, WNT1, WNT10A, WNT6, WNT7A, XAF1, XAGE2, XAGE3, XAGE5, XCL1, XCL2, XG, XKR4, XKR7, XKRX, XYLT1, ZBP1, ZBTB7C, ZC3H12D, ZCCHC12, ZDHHC19, ZFP42, ZFP57, ZFR2, ZIK1, ZNF320, ZNF334, ZNF345, ZNF347, ZNF440, ZNF471, ZNF501, ZNF525, ZNF528, ZNF541, ZNF577, ZNF582, ZNF648, ZNF649, ZNF662, ZNF701, ZNF705D, ZNF736, ZNF750, ZNF790, ZNF80, ZNF808, ZNF813, ZNF83, ZNF880, ZP1, ZPLD1, ZSCAN23, ZSCAN31, ZSCAN4, ZSCAN5B
Column: 41467_2025_64977_MOESM6_ESM.xlsx-Focused_sub-library_2172genes-Target_Gene_Symbol

Genes (1795): AARD, ABAT, ABCA1, ABCA10, ABCA13, ABCA8, ABCB4, ABI3, ACE, ACHE, ACP5, ACP7, ACSBG1, ACSL5, ACSM4, ACSM5, ACTC1, ACTG2, ACTN2, ACTN3, ACVR1C, ACVRL1, ADA2, ADAD2, ADAM28, ADAM33, ADAMTS14, ADAMTS17, ADAMTS2, ADAMTS3, ADAMTS4, ADAMTSL2, ADAMTSL4, ADCY4, ADCYAP1R1, ADGRD1, ADGRF5, ADGRG3, AEBP1, AFF2, AFF3, AGAP2, AHRR, AIRE, AJAP1, ALDH3B2, ALDH8A1, ALOX15, ALOX15B, ALOX5, ALPG, ALPI, ALPK3, ALPL, ALPP, AMPH, AMZ1, ANGPT1, ANGPT2, ANGPTL2, ANKFN1, ANKLE1, ANKRD33, ANKRD35, ANKRD45, ANKRD65, ANO1, ANO2, ANO3, ANO4, ANO9, ANPEP, APBB1IP, APCDD1L, APOBEC3G, APOL1, APOL3, AQP1, AQP12A, AQP3, ARC, ARHGAP20, ARHGAP28, ARHGAP4, ARHGAP40, ARHGAP9, ARHGEF15, ARHGEF35, ARHGEF4, ARL10, ARL11, ARL14, ARL9, ARMCX1, ARMCX2, ARMH4, ART3, ART4, ASB12, ASB5, ASCL1, ASPG, ASS1, ASTN1, ATCAY, ATG9B, ATP1A4, ATP1B2, ATP2B2, ATP2B3, ATP6V0A4, AVPR1A, AVPR2, B3GALNT1, B3GALT1, B3GNT8, B4GALNT2, BATF, BATF2, BCL2L10, BCL6B, BECN2, BEND2, BEND4, BEST1, BEST4, BEX1, BEX5, BGN, BHLHA9, BHLHE41, BHMT2, BIK, BIRC7, BLK, BLNK, BMP2, BMPER, BNC1, BOLL, BRDT, BST2, BTBD17, BTNL8, C11orf21, C11orf86, C11orf91, C11orf96, C12orf56, C16orf54, C16orf86, C19orf67, C19orf84, C1QTNF1, C1QTNF9B, C2, C2CD4A, C2CD4B, C2CD4D, C2orf78, C3, C3orf70, C4orf54, C5AR1, C5AR2, C5orf58, C7orf33, C8G, C9orf50, CA4, CA5A, CABP4, CACNA1A, CACNA1B, CACNA1E, CACNA1F, CACNA2D4, CADPS2, CALCB, CALHM1, CALHM2, CALHM3, CALHM5, CALML5, CALN1, CAMK1G, CAMK2B, CAMK4, CAMP, CAND2, CAPN11, CARD14, CARD16, CARNS1, CASP1, CATIP, CATSPERT, CBLC, CCDC116, CCDC152, CCDC169, CCDC187, CCDC42, CCDC73, CCDC8, CCDC89, CCDC92B, CCL17, CCL20, CCL22, CCL24, CCL26, CCL5, CCN4, CCN5, CCNA1, CCNB3, CCNP, CCR1, CCR4, CCRL2, CD163L1, CD19, CD244, CD248, CD300C, CD4, CD5, CD7, CD72, CD74, CD79B, CD82, CD93, CD96, CDC42EP5, CDCP1, CDH11, CDH13, CDH15, CDH19, CDH22, CDH3, CDHR2, CDHR5, CDK14, CDKL4, CDO1, CDRT4, CDYL2, CEACAM20, CEACAM5, CELF2, CEMIP, CEP295NL, CES1, CETP, CFAP251, CFAP74, CFAP91, CFAP92, CFB, CGB1, CGB2, CGB3, CGB5, CGB7, CGB8, CHL1, CHP2, CHRD, CHRM3, CHRM4, CHRM5, CHRNA9, CHST1, CHST2, CHST6, CHST8, CHSY3, CIITA, CILP, CILP2, CIMAP1D, CKLF, CKM, CLCNKA, CLDN10, CLDN14, CLDN16, CLDN18, CLDN4, CLDN6, CLDN7, CLEC10A, CLEC12A, CLEC18A, CLEC18B, CLEC18C, CLEC2L, CLEC4E, CLIC2, CLIC3, CLIC6, CLIP3, CMKLR2, CMPK2, CMYA5, CNGB1, CNGB3, CNKSR1, CNTFR, CNTN5, COL14A1, COL15A1, COL17A1, COL1A1, COL1A2, COL23A1, COL26A1, COL3A1, COL4A1, COL4A2, COL5A3, COL6A1, COL6A2, COL6A3, COL8A1, COL8A2, COL9A2, COL9A3, COLEC11, COLQ, COMP, COX6B2, COX7B2, COX8C, COXFA4L3, CPA2, CPA4, CPAMD8, CPN2, CPNE5, CPSF4L, CPXM1, CPXM2, CRABP2, CRB2, CRCT1, CREB3L1, CREB3L3, CREB5, CRHBP, CRHR2, CRISPLD2, CRLF1, CROCC2, CRTAC1, CRYAA, CRYBA2, CRYBB3, CRYBG1, CRYBG2, CRYGN, CSAG1, CSAG2, CSAG3, CSDC2, CSF1R, CSF2, CSF3, CSMD1, CSMD2, CSPG4, CSRNP3, CST1, CST2, CST4, CSTA, CT45A1, CT45A10, CT45A2, CT45A5, CT45A6, CT45A7, CT45A8, CT45A9, CT47A1, CT47A10, CT47A11, CT47A2, CT47A3, CT47A4, CT47A7, CT47A8, CT47B1, CT55, CT83, CTAG1A, CTAG1B, CTAG2, CTAGE15, CTAGE6, CTAGE9, CTCFL, CTF1, CTHRC1, CTSE, CUBN, CUX2, CX3CL1, CXCL1, CXCL11, CXCL6, CXCL8, CXorf49, CXorf49B, CYBB, CYGB, CYP11A1, CYP1A1, CYP26C1, CYP27A1, CYP2A6, CYP2B6, CYP2E1, CYP2F1, CYP2J2, CYRIA, CYTL1, DAAM2, DACT1, DAZL, DBX1, DCAF12L2, DCAF4L1, DCAF4L2, DCAF8L1, DCAF8L2, DCHS2, DCLK1, DCT, DDO, DDR2, DDX4, DDX43, DDX53, DEF6, DENND2A, DENND2C, DENND2D, DES, DGKI, DHRS2, DHRS7C, DHRS9, DHX58, DIRAS3, DLGAP1, DLGAP2, DLGAP3, DLX3, DMBT1, DMD, DMRTA2, DMRTB1, DMRTC2, DNAAF11, DNAH12, DNAH17, DNAH2, DNAH3, DNAH6, DNAH8, DNAI1, DNAJA4, DNAJC15, DNALI1, DNASE1L3, DNER, DOK2, DPEP2, DPEP3, DPP6, DPPA2, DPPA4, DPT, DQX1, DSG1, DSG3, DTNA, DTX1, DUOX1, DUOX2, DUOXA1, DUOXA2, DUSP2, DYDC2, DYNC1I1, DYSF, EBF3, EBLN1, ECEL1, EFCAB8, EFEMP2, EFHD1, EFNA1, EFS, EGFLAM, EIF2S3B, ELAPOR2, ELAVL2, ELF5, ELFN1, ELOVL3, ENG, ENPP7, EPB41L3, EPHA8, EPPK1, EPSTI1, ERBB3, ERC2, ERN2, ERVFRD-1, ERVH48-1, ERVW-1, ESPN, ESPNL, ESR1, ESRP2, ESRRB, ETV7, EZHIP, F10, F2RL3, F5, FABP6, FADS6, FAM110B, FAM124B, FAM133A, FAM151A, FAM153A, FAM178B, FAM184A, FAM25C, FAM25G, FAM3B, FAM90A1, FAM90A11, FAM90A12, FAM90A24, FAM9A, FAM9B, FAM9C, FAT2, FBLN1, FBLN2, FBN1, FBN3, FBP1, FBP2, FBXO2, FBXO32, FERMT3, FEZ1, FFAR1, FGD2, FGD5, FGF13, FGF14, FGF21, FGFBP2, FGR, FHAD1, FHDC1, FHL1, FILIP1, FILIP1L, FLG, FLNC, FMR1NB, FNDC1, FOLR1, FOXI1, FOXJ1, FOXN1, FOXR2, FOXS1, FRMD1, FRMPD1, FRMPD2, FRMPD3, FRRS1L, FRZB, FSTL5, FTCD, FTHL17, FUT1, FXYD3, FXYD7, G0S2, GABARAPL1, GABRA3, GABRG3, GABRP, GABRQ, GABRR1, GAGE1, GAGE10, GAGE12C, GAGE12D, GAGE12E, GAGE12F, GAGE12G, GAGE12H, GAGE12J, GAGE13, GAGE2A, GAGE2E, GAL3ST4, GALNT15, GALNT3, GALNT8, GAP43, GARIN5B, GAS1, GASK1A, GBA3, GBP1, GBP2, GBP4, GBP5, GCGR, GCK, GCNA, GDA, GDF7, GDNF, GDPD4, GFI1, GFRA3, GGN, GGT5, GIMAP2, GIPC2, GIPC3, GIPR, GJB2, GJB3, GJB5, GJB7, GLB1L3, GLDN, GLI3, GLT8D2, GMFG, GNA15, GNAO1, GNG7, GNGT1, GNGT2, GNLY, GOLGA6A, GOLGA6C, GOLGA6D, GOLGA6L7, GPAT2, GPC4, GPNMB, GPR132, GPR156, GPR158, GPR17, GPR173, GPR179, GPR35, GPR4, GPR78, GPR87, GPX7, GRAP, GRAPL, GREB1L, GRIK4, GRIN1, GRIN2A, GRK5, GSG1L2, GSTM5, GSTO2, GSTT2, GSTT2B, GTSF1, GUCA1A, GUCA2B, GUCY1B1, GUCY2D, GYPC, H1-2, H2AB1, H2AB2, H2AC11, H2AC8, H2BC11, H2BC18, H2BC21, H2BC4, H2BC8, H2BW1, H3Y1, H3Y2, H4C8, HAAO, HAPSTR2, HBE1, HBEGF, HCAR1, HCAR3, HCK, HDGFL1, HES2, HHIPL1, HHLA2, HIF3A, HLA-B, HLA-DPA1, HLA-DRA, HLA-F, HMCN1, HMCN2, HMX2, HOXC12, HOXD10, HOXD11, HOXD9, HPCAL4, HPD, HPN, HRC, HRK, HS6ST2, HSD11B1, HSD17B6, HSH2D, HSPB3, HSPB7, HTR2B, HTR2C, HTR6, HTR7, HTRA3, HTRA4, HYAL1, ICAM1, ICAM2, ICAM5, ID4, IDO1, IFFO1, IFI27, IFI30, IFI44, IFI44L, IFI6, IFIH1, IFITM1, IFNL1, IFNL4, IGBP1C, IGDCC4, IGFL1, IGFL2, IGFL3, IGFL4, IGFN1, IGSF22, IGSF9, IHO1, IL12RB1, IL13RA2, IL16, IL17REL, IL1A, IL1B, IL20RB, IL23A, IL23R, IL24, IL2RB, IL2RG, IL32, IL33, IL34, IL36RN, IL40, IL6, IL7, ILDR2, IMPG2, INHBA, INPP5D, INSL6, INSYN2A, INTS6L, IP6K3, IQSEC3, IRAG1, IRAK2, IRAK3, IRX4, ISG15, ITGA9, ITGB2, ITGB3, ITGB7, ITGBL1, ITIH5, ITPRIPL1, IZUMO2, JAKMIP1, JAM3, JPH1, JPH4, JSRP1, KANK4, KASH5, KBTBD13, KCNA7, KCNC3, KCNE3, KCNH5, KCNJ10, KCNJ15, KCNJ4, KCNK13, KCNK9, KCNQ4, KCNT1, KCP, KCTD4, KDF1, KHDC3L, KIAA0040, KIAA1755, KIF19, KIF1A, KIF26B, KIF5A, KLF14, KLF8, KLHDC7B, KLHDC8A, KLHL13, KLHL30, KLHL38, KLHL6, KLK1, KLK10, KLK11, KLK13, KLK15, KLK2, KLRC2, KLRG2, KRT14, KRT16, KRT17, KRT20, KRT5, KRT6A, KRT6B, KRT75, L1CAM, L1TD1, L3MBTL4, LAMA1, LAMA4, LAMB3, LAMP3, LAMP5, LAPTM5, LAT, LAYN, LCE3D, LCK, LCN2, LCNL1, LDHAL6A, LDHAL6B, LDHC, LDLRAD1, LEFTY1, LEFTY2, LGALS12, LGALS2, LGALS7, LGALS7B, LGALS9, LHFPL3, LHFPL4, LHX5, LILRB4, LIMA1, LOC102724652, LOC400499, LOXL1, LPAR5, LPL, LRAT, LRATD1, LRCH2, LRP1, LRRC15, LRRC25, LRRC32, LRRC43, LRRC55, LRRC61, LRRC66, LRRC74B, LRRN3, LRRN4, LSP1, LTB, LTK, LUM, LUZP4, LVRN, LY6D, LY75, LY96, LYPD3, LYPD5, LYPD6, LYPD8, M1AP, MAB21L4, MAEL, MAFB, MAG, MAGEA1, MAGEA10, MAGEA11, MAGEA12, MAGEA2, MAGEA2B, MAGEA3, MAGEA4, MAGEA6, MAGEA8, MAGEA9, MAGEA9B, MAGEB1, MAGEB10, MAGEB17, MAGEB18, MAGEB2, MAGEB3, MAGEB6, MAGEB6B, MAGEC1, MAGEC2, MAL2, MAMSTR, MAN1A1, MAOB, MAPK13, MAPK15, MAPK4, MARK1, MATK, MBD3L2, MBD3L2B, MBD3L3, MBNL3, MCAM, MCC, MCHR2, MCTS2, MDK, MEFV, MEI1, MEOX1, MFAP2, MFAP5, MGAT4C, MIOX, MIXL1, MLC1, MLXIPL, MMEL1, MMP1, MMP11, MMP13, MMP14, MMP16, MMP19, MMP2, MMP21, MMP9, MMRN2, MOGAT2, MORC1, MPP7, MRC1, MRGPRF, MRGPRX2, MRGPRX3, MROH2A, MS4A13, MS4A15, MSLN, MSR1, MT1E, MUC13, MUC15, MUC16, MUC2, MUC4, MUC6, MUSK, MX1, MX2, MYBPC2, MYH1, MYH13, MYH2, MYH4, MYH8, MYL9, MYLK3, MYO18B, MYO1G, MYO7B, MYOZ3, MYRFL, MYT1L, NAA11, NAALADL1, NACAD, NAT16, NCCRP1, NCF1, NDN, NECTIN4, NEFH, NEK10, NELL2, NEURL1, NFASC, NFATC4, NGFR, NHLRC4, NHSL2, NID2, NKAIN2, NKAPL, NKD1, NKX2-4, NKX2-6, NLGN1, NLGN4X, NLRP1, NLRP11, NLRP12, NLRP14, NLRP4, NLRP5, NOD2, NOS1, NOS3, NOTUM, NOX5, NPC1L1, NPFFR2, NPHS1, NPM2, NPNT, NPTX1, NPTX2, NPW, NR1I2, NR3C2, NR5A1, NRXN1, NRXN2, NSG1, NTN1, NTRK2, NUDT10, NXF2, NXF2B, NXPH3, NYAP1, NYAP2, OAS2, OASL, ODAD1, ODAPH, OGDHL, OLAH, OLFML1, OLR1, OPN4, OR2I1, OR3A2, OR51B4, OR51B5, OR8G5, ORM1, ORM2, OSM, OTOA, OTOF, OTOP2, OTUD6A, OVOL2, OXER1, OXT, P2RX1, P2RX3, P2RX7, PADI3, PAG1, PAGE1, PAGE2, PAGE2B, PAGE3, PAGE4, PAGE5, PAH, PAK3, PARP10, PARP8, PARVG, PASD1, PAX5, PCBP3, PCDH7, PCDHB7, PCDHGA11, PCDHGA12, PCDHGA3, PCDHGB2, PCOLCE, PCP4L1, PCSK1, PCSK2, PCSK5, PCYT1B, PDCL2, PDE2A, PDE4C, PDE6A, PDGFRB, PDIA2, PDLIM4, PDZD2, PDZD7, PEAK3, PECAM1, PGBD5, PGF, PGLYRP2, PGPEP1L, PHF24, PHOSPHO1, PHYHD1, PHYHIP, PI15, PI3, PID1, PIEZO2, PIGR, PIK3CG, PIK3R5, PITPNC1, PIWIL2, PKD2L1, PKHD1, PKIA, PKIB, PKLR, PKNOX2, PKP1, PLA2G2D, PLA2G4C, PLAC1, PLAC8, PLAG1, PLAT, PLCB1, PLEKHA2, PLEKHA4, PLEKHG1, PLIN4, PLPP7, PLTP, PLVAP, PNCK, PNLDC1, PNMA5, PNMA6E, PNMA6F, PNMA8B, PNPLA1, POMC, POTEE, POTEF, POTEG, POTEH, POTEI, POTEJ, POTEM, POU2AF2, POU2F2, POU6F2, PPP1R14D, PPP1R1B, PPP1R1C, PPP1R2C, PPP4R3C, PPP4R4, PRAC1, PRAC2, PRAMEF12, PRAMEF2, PRAMEF20, PRAP1, PRCD, PRDM8, PRDX2, PRG4, PRKCB, PRKN, PRLR, PRMT6, PROM2, PRPH2, PRR20A, PRR20B, PRR20D, PRR20E, PRR20G, PRR23C, PRR29, PRRG3, PRSS12, PRSS21, PRSS38, PRSS41, PRSS56, PRSS8, PRUNE2, PSD, PSORS1C2, PSTPIP1, PSTPIP2, PTCHD4, PTGDS, PTGER1, PTGIR, PTGIS, PTGS1, PTH2R, PTK7, PTN, PTPN5, PTPN7, PTPRC, PTPRE, PTPRN, PTPRN2, PTPRO, PTX3, PYY, QPRT, R3HDML, RAB17, RAB20, RAB3C, RAB42, RAB7B, RAB9B, RAC2, RAET1E, RAET1G, RAG1, RAMP1, RARRES2, RASAL1, RASAL3, RASGEF1C, RASGRP4, RASIP1, RASL10A, RASL10B, RASL11B, RASL12, RBM46, RBMXL2, RBMXL3, RBP1, RCN3, RCOR2, RCSD1, RCVRN, RDH16, REDIC1, REM1, RENBP, RFPL3, RFPL4A, RFPL4B, RGMA, RGN, RGS7, RGSL1, RHBDL2, RHEX, RHO, RHOV, RHOXF1, RHOXF2, RHOXF2B, RIC3, RIPK3, RIPOR3, RNASE10, RND2, RNF112, RNF113B, RNF152, RNF17, RNF180, RNF212, ROBO4, RORC, ROS1, RP1L1, RPA4, RPE65, RPL10L, RRAD, RSAD2, RSPO4, RTBDN, RTL1, RTP4, RUNX3, RXFP4, RYR2, S100A9, S100P, S100Z, S1PR1, SAA1, SAA2, SACK1A, SACK1F, SAG, SAGE1, SALL1, SAMD14, SARDH, SATB1, SBSN, SBSPON, SCARA5, SCARF1, SCGB3A1, SCIN, SCN2A, SCN5A, SCTR, SCUBE1, SCUBE2, SDC2, SDS, SEC14L6, SECTM1, SELE, SELPLG, SEMA3D, SEMA4A, SEMA6A, SEMA7A, SERPINA1, SERPINA5, SERPINB5, SERPIND1, SERPING1, SH2D1B, SH2D3C, SH2D4B, SH3BP5, SH3GL2, SH3GL3, SHANK1, SHISA7, SHISA9, SHOC1, SHROOM4, SIGLEC1, SIGLEC14, SIGLECL1, SIT1, SLA, SLC12A3, SLC13A2, SLC13A3, SLC13A5, SLC15A1, SLC15A2, SLC15A3, SLC16A6, SLC17A7, SLC17A9, SLC1A2, SLC1A7, SLC22A1, SLC22A11, SLC22A2, SLC24A3, SLC24A4, SLC26A5, SLC26A7, SLC27A6, SLC2A10, SLC2A5, SLC2A9, SLC30A8, SLC34A2, SLC35D3, SLC37A2, SLC38A3, SLC38A5, SLC43A2, SLC43A3, SLC44A4, SLC47A2, SLC51B, SLC5A10, SLC5A12, SLC5A4, SLC5A5, SLC6A1, SLC6A12, SLC6A13, SLC6A15, SLC6A19, SLC6A3, SLC6A8, SLC7A10, SLC7A4, SLC7A8, SLC7A9, SLC8A2, SLC9A9, SLCO1A2, SLFN12, SLITRK1, SMIM10, SMIM22, SMIM24, SMOC2, SMPD3, SMPX, SMTNL1, SNCA, SNCAIP, SNX20, SOCS1, SOCS3, SOD3, SOHLH1, SOHLH2, SORBS1, SORBS2, SORCS2, SOSTDC1, SOWAHB, SP140, SP140L, SPANXA1, SPANXA2, SPANXB1, SPARC, SPATA21, SPATA22, SPATA31A1, SPATA31A3, SPATA31A6, SPATA31C1, SPATA31C2, SPATA31D1, SPATA31E1, SPATA31G1, SPATC1L, SPDYC, SPDYE21, SPESP1, SPHK1, SPINK1, SPINK4, SPINK5, SPINT1, SPMAP2, SPMAP2L, SPMIP3, SPMIP6, SPMIP8, SPMIP9, SPN, SPNS3, SPOCK2, SPON1, SPON2, SPTBN5, SRARP, SRD5A2, SRL, SRMS, SSC5D, SSX1, SSX2, SSX2B, SSX3, SSX4, SSX4B, SSX5, ST14, ST6GALNAC1, ST6GALNAC3, ST6GALNAC5, ST8SIA1, STAC2, STAP2, STAR, STARD6, STEAP1B, STING1, STPG4, STRA8, STXBP6, SUGCT, SULT2B1, SULT4A1, SUN3, SUPT20HL1, SUSD2, SV2A, SV2B, SVOP, SVOPL, SYN1, SYN3, SYNGR4, SYT11, SYT5, SYT8, TACR2, TAF1L, TAF7L, TAMALIN, TBPL2, TBX10, TBX4, TBXA2R, TCEA3, TCEAL7, TCERG1L, TCF15, TCHH, TCL1A, TCP11X1, TDRD1, TDRD12, TDRD15, TDRD6, TDRD9, TEK, TENM1, TENM3, TEX101, TEX11, TEX13A, TEX13B, TEX15, TFDP3, TFEC, TFF2, TFF3, TG, TGIF2LX, TGM3, TH, THEM5, THEMIS2, THNSL2, THPO, TIMP3, TINAGL1, TJP2, TKTL1, TKTL2, TLDC2, TLL1, TMC1, TMC3, TMC8, TMEM119, TMEM125, TMEM132B, TMEM132E, TMEM139, TMEM150B, TMEM151B, TMEM178B, TMEM200B, TMEM213, TMEM232, TMEM236, TMEM25, TMEM255A, TMEM26, TMEM278, TMEM35A, TMEM45A, TMEM52B, TMEM82, TMEM88, TMIGD2, TMPRSS2, TMPRSS3, TMT1A, TNF, TNFAIP3, TNFAIP6, TNFRSF14, TNFRSF18, TNFRSF1B, TNFRSF8, TNFRSF9, TNFSF14, TNN, TNNC1, TNNI1, TNNI2, TNNT2, TNNT3, TNS1, TOGARAM2, TPBGL, TPO, TPRX1, TRABD2B, TRANK1, TRARG1, TRDN, TRIB2, TRIM15, TRIM2, TRIM29, TRIM31, TRIM36, TRIM43, TRIM43B, TRIM49, TRIM49C, TRIM49D1, TRIM49D2, TRIM50, TRIM54, TRIM72, TRIML1, TRO, TRPV2, TRPV4, TSHZ2, TSKS, TSPAN11, TSPOAP1, TSPYL6, TSTD1, TTC22, TTLL9, TUBA3C, TUBA3E, TUBAL3, TULP2, TVP23A, TXLNB, TXNDC2, TYMP, TYROBP, UBA7, UBASH3A, UBE2QL1, UBXN10, UGT1A1, UGT1A10, UGT1A8, UGT2B11, UGT3A2, UGT8, UNC13D, UNC5B, UPK1B, UPK3A, UPK3B, UROC1, USH1G, USP26, UTS2B, UTS2R, VAMP5, VCAM1, VCX, VCX2, VCX3A, VCX3B, VEPH1, VGF, VIL1, VILL, VN1R5, VNN1, VNN2, VSTM1, VSTM4, VWA5B1, VWF, VXN, WASF3, WDFY4, WFDC2, WNK3, WNT1, WNT10A, WNT6, WNT7A, XAF1, XAGE2, XAGE3, XAGE5, XCL1, XCL2, XG, XKR4, XKR7, XKRX, XYLT1, ZBP1, ZBTB7C, ZC3H12D, ZCCHC12, ZDHHC19, ZFP42, ZFP57, ZFR2, ZIK1, ZNF320, ZNF334, ZNF345, ZNF347, ZNF440, ZNF471, ZNF501, ZNF525, ZNF528, ZNF541, ZNF577, ZNF582, ZNF648, ZNF649, ZNF662, ZNF701, ZNF705D, ZNF736, ZNF750, ZNF790, ZNF80, ZNF808, ZNF813, ZNF83, ZNF880, ZP1, ZPLD1, ZSCAN23, ZSCAN31, ZSCAN4, ZSCAN5B
Column: 41467_2025_64977_MOESM6_ESM.xlsx-focused_screen_HCoV-229E-id; 41467_2025_64977_MOESM6_ESM.xlsx-focused_screen_SARS-CoV-2-id

Genes (12): CNOT9, EDC4, MAEA, MOSPD2, NMT1, PABIR1, SRRD, STARD3, TKT, UHRF1, WDR26, ZMYND8
Column: 41467_2025_64977_MOESM9_ESM.xlsx-Fig_1B-Unnamed_1

Paper: PMC12627610 (part 2 of 2)
